Paper: PMC13076637
Source: Rummagene, which extracts columns of genes from supplementary tables. Genes are given as human symbols even where the study used another organism, and not in the table's order.

Column: 41598_2026_42550_MOESM4_ESM.xlsx-miR-3168-Gene_Symbol
Genes (666): A1CF, ABCE1, ABRACL, ACAP2, ADH1A, ADH1C, AGGF1, AGL, AK4, AKR7A3, ALAD, ALG10B, ALKAL1, AMER2, AMOTL1, ANGPT2, ANKRD27, ANKRD28, ANKRD33B, ANKRD34C, ANKRD54, ANO6, AP1AR, APOO, ARFGEF1, ARHGAP20, ARHGAP6, ARHGEF18, ARID2, ARID4A, ARMC3, ARSB, ASAH1, ATAD2B, ATG3, ATP2A2, ATXN1L, B4GALT6, BACH2, BCL7A, BDKRB2, BICRAL, BMPR1A, BMPR1B, BMPR2, BNC2, BNIP2, BORCS7, BRWD1, C1orf21, C2CD4A, C6orf120, CA8, CAAP1, CAB39, CALB1, CALHM5, CALR, CANX, CARD8, CASP10, CASP8AP2, CBLL1, CBLN2, CCDC141, CCDC91, CCNB2, CD2AP, CD40LG, CDCA4, CDCP2, CDK14, CDK6, CDKL2, CDKL4, CDYL, CELF3, CEP135, CFAP298, CFAP47, CFAP52, CFAP97, CFLAR, CIBAR1, CISD3, CIT, CLCC1, CLCN4, CLDN22, CLHC1, CLIC5, CLK4, CLOCK, CNOT6L, CNPPD1, CNTD1, CNTN1, COBLL1, COL10A1, CPLANE1, CREBRF, CRIM1, CROT, CSF2RB, CSH2, CSRNP1, CSRNP3, CTBS, CTDSPL2, CTTNBP2NL, CUL4B, CX3CR1, CXCL8, CYB5B, CYBB, CYP1A1, CYP3A4, CYYR1, DBT, DCAF4L1, DCAF4L2, DCP2, DCSTAMP, DCUN1D1, DCUN1D5, DDHD2, DDIT4, DDR2, DEFB110, DIP2C, DLGAP1, DNAJC6, DOCK9, DPY19L1, DSC1, DUSP6, DUXA, DYNAP, DYNC1I2, EDEM3, EEIG2, EFCAB7, EIF3J, ELAPOR2, ELAVL4, ELF1, ELK3, EMCN, EML4, ENAH, ENOSF1, ERICH2, ERMN, ERO1B, ERRFI1, ESYT1, ESYT3, ETNK1, EVA1A, EXD2, FAM117B, FAM169A, FAM76B, FBXO39, FCGR3A, FCGR3B, FCRL1, FHIP2A, FHL5, FKBP15, FKBP3, FKTN, FLT1, FMO3, FOXO3, FRA10AC1, FREM2, FSBP, FTH1, FUT1, FUT4, FZD4, G3BP2, GABRA3, GALNT1, GAS2L3, GATC, GCA, GEM, GFM2, GH2, GHITM, GIN1, GIPC2, GIPC3, GK5, GLIPR1L2, GNE, GNRHR, GP2, GPR137B, GPR143, GPR34, GPR37, GPSM2, GPX6, GRK5, GSR, GTF2H5, GUCY1A2, H2AJ, HACD2, HAUS6, HDAC2, HECA, HELZ, HHLA2, HIF3A, HIPK2, HMG20A, HMGCLL1, HMGCS1, HMGCS2, HNMT, HNRNPU, HORMAD1, HOXB3, HOXC8, HSD17B4, HSPE1-MOB4, HSPH1, HYCC2, ID4, IKZF2, IL10, IL27, IL2RA, IL6, IMPACT, INO80D, INSM1, INSR, INTS14, INTS2, IQCB1, IRF8, IRS1, ISM1, ITGA4, ITGA8, JCHAIN, KAT6A, KATNBL1, KCND1, KCNIP1, KDM2B, KDM5A, KDM6A, KIAA0232, KIAA0513, KICS2, KIF23, KIF27, KIF3B, KITLG, KLF10, KLF8, KLHL28, KLHL42, KMT2C, KPNA3, KPNA4, KPNA6, KRR1, L2HGDH, LAMTOR4, LAMTOR5, LAP3, LGI2, LGR4, LMO1, LMO3, LNX2, LONP2, LONRF1, LPCAT2, LRAT, LRPPRC, LRRC58, LSAMP, LXN, LY75, LYN, LYZ, LZTFL1, MACO1, MACROH2A2, MAP3K21, MAP9, MAPK8, MARCKS, MARK1, MAVS, MBD2, MBLAC2, MBNL1, MC2R, MCCC2, MCL1, MCTP1, MDH1B, MEGF10, MEIOC, MEMO1, METTL14, MEX3D, MFAP5, MGA, MGAT4A, MIA3, MIER3, MINDY2, MKLN1, MMP16, MMP8, MOB1A, MOB1B, MOB4, MPZL2, MRC1, MSH4, MTM1, MXRA7, MYCN, MYSM1, NAA15, NAAA, NAMPT, NAT10, NAT16, NCAM2, NCAPH, NCOA3, NDNF, NDUFA9, NDUFAF7, NECAB1, NETO1, NF1, NFAT5, NFIA, NFIB, NGDN, NHP2, NHS, NIN, NMT2, NOAZFP, NOTCH2NLA, NPNT, NR2C1, NRAS, NRIP2, NSL1, NTN1, NTNG2, OAS2, OLIG2, OMD, ORC2, OXTR, P2RY1, PAK2, PALD1, PALM2AKAP2, PAN3, PAPOLA, PAPOLB, PAPPA, PAQR6, PARS2, PATJ, PCSK6, PCYOX1, PCYT1A, PDCD5, PDCD6IP, PDE3A, PDHX, PDXK, PEAK1, PELO, PGAP4, PGM3, PHF11, PHF20L1, PHIP, PIAS2, PIGC, PIK3C2A, PJA2, PLCB4, PLCL1, PLD5, PLEKHA1, PLGLB1, PLGLB2, PM20D1, PNRC2, POFUT3, POGLUT3, PON2, POTEA, PPARGC1A, PPP1R14C, PPP1R1C, PRDM16, PRKAA2, PRKD3, PRKG1, PRKG2, PRKRIP1, PROX1, PROX2, PRPF38A, PRSS12, PSD3, PSMC4, PTER, PTGS1, PTPRJ, PTPRO, PXYLP1, PYGO1, QKI, QSER1, RAB11A, RAB11FIP1, RAB11FIP2, RAB12, RAB18, RAB27B, RAB2A, RAB30, RAB39A, RABL3, RACGAP1, RAD54B, RALGPS2, RAP1GDS1, RAPGEF5, RASEF, RBAK, RBBP4, RBBP6, RBM24, RBM41, RBM6, RBMX, RBMXL1, RBPJ, RCBTB1, RCHY1, RCN2, REEP1, REL, RGS2, RHOBTB3, RIC8B, RIMS2, RNF111, RNF145, RNF186, RNF41, RNFT1, RORA, RPS3A, RPS6KA3, RREB1, RRP15, RTKN2, RTN3, RTN4, SALL3, SAR1B, SATB1, SATB2, SCAI, SCML1, SCML2, SCN3B, SCN8A, SEC24D, SEC31A, SEL1L, SEMA5A, SERPINA1, SETD7, SETDB2-PHF11, SFMBT2, SGO1, SH2D2A, SH3GLB1, SHANK2, SIAH2, SIRT5, SKI, SLAIN1, SLAIN2, SLC10A7, SLC11A2, SLC16A1, SLC16A14, SLC25A46, SLC26A2, SLC30A10, SLC30A7, SLC30A8, SLC38A1, SLC39A9, SLC44A1, SLC45A4, SLC7A11, SLC7A2, SLC9A4, SLC9A7, SLIT3, SMAD5, SMARCA2, SMC2, SMCHD1, SMIM10L1, SMIM13, SNAI1, SNAP25, SOBP, SOX11, SP4, SPA17, SPCS3, SPMIP4, SPOCK3, SPRTN, SRGAP2, SRI, SRSF10, SSR1, STARD4, STAU2, STIL, STK17A, STK3, STMP1, SYNCRIP, TAFA1, TAGLN3, TANC1, TANK, TARDBP, TECRL, TENT5C, TFB1M, TGFA, TGS1, THSD7A, TINF2, TLCD4, TLDC2, TM9SF1, TMED4, TMED5, TMEM106B, TMEM135, TMEM151B, TMEM235, TMEM236, TMEM33, TMPO, TMSB4X, TMTC1, TNFSF8, TNKS2, TNPO2, TOLLIP, TOR1AIP2, TRA2B, TRAK2, TRIM34, TRIM6-TRIM34, TRIP11, TRIQK, TRMT13, TRPS1, TSPAN2, TTC14, TTC28, TTPAL, TUSC3, TUT7, TXLNG, TXNRD2, TYW5, UBE2D4, UBE2E3, UBE2QL1, UBQLN1, UBR3, UBXN8, UGCG, ULBP1, ULBP3, ULK2, UNC5C, UNC5D, USH2A, USP1, USP50, USP51, UTP3, VAPB, VIT, VPS37B, VSTM2A, WASHC5, WIPF2, XBP1, XRN1, YBX1, YIPF5, YTHDC2, YY2, ZBTB10, ZBTB20, ZBTB38, ZBTB46, ZC3H12C, ZDHHC21, ZEB2, ZFP42, ZKSCAN3, ZMAT3, ZMYM1, ZMYM2, ZMYM5, ZNF148, ZNF225, ZNF236, ZNF264, ZNF345, ZNF362, ZNF366, ZNF385D, ZNF436, ZNF512, ZNF518A, ZNF550, ZNF559, ZNF572, ZNF644, ZNF704, ZNF770, ZNF789, ZNG1A, ZNG1B, ZNG1E, ZNG1F

Column: 41598_2026_42550_MOESM4_ESM.xlsx-miR-9-5p-Gene_Symbol
Genes (1228): ABCD1, ABCG4, ABL2, ACOT7, ACTR1A, ADAM10, ADAM11, ADAMTS3, ADAMTS5, ADAMTS6, ADAMTS9, ADCY5, ADCY9, ADGRA1, ADGRA2, ADGRL1, ADPGK, ADRA1A, ADSS1, AEBP2, AFF1, AGFG1, AJUBA, AK2, AK4, AKAP19, AKR1B1, ALAD, ALCAM, ALPL, AMBRA1, AMER1, AMMECR1, AMOTL1, AMOTL2, ANGEL1, ANGPTL1, ANK2, ANKH, ANKRD12, ANKRD13A, ANKRD29, ANKRD52, ANKRD6, ANO1, ANO6, ANP32B, ANTXR1, ANXA10, ANXA2, AP1S2, AP1S3, AP3B1, AP4E1, APCDD1L, AQP2, AR, ARCN1, ARF6, ARFGEF1, ARFGEF2, ARFGEF3, ARHGAP24, ARHGDIA, ARHGEF17, ARHGEF2, ARID1A, ARID1B, ARID3B, ARK2N, ARL1, ARL4C, ARMCX2, ARPC1A, ASB7, ASCL4, ASH2L, ASPH, ASXL1, ASXL3, ATF1, ATF2, ATG14, ATL2, ATOH8, ATP11A, ATP11B, ATP11C, ATP1B1, ATP7A, ATP8A1, ATP8B2, ATXN1, ATXN3, ATXN7, AUH, AWAT1, B3GALNT2, BACE1, BAG4, BAHD1, BAZ2B, BBX, BCAT2, BCL2L11, BCL6, BEND3, BEND4, BICC1, BICRAL, BIN1, BLTP3A, BLZF1, BMAL2, BMP2K, BMPER, BNC2, BNIP2, BOD1L2, BSN, BTBD10, BTBD7, BTD, C11orf58, C14orf119, C16orf54, C1D, C1QL1, C1orf185, C21orf140, C21orf91, C2CD2, C2orf15, C4orf46, C5orf24, C7orf25, CA7, CACNA1E, CACNA1G, CACNB2, CALB2, CALML4, CAMKK2, CAPZA1, CARD19, CBFA2T2, CBL, CBLN4, CBX1, CBX5, CBX6, CBX7, CC2D1A, CC2D1B, CCAR2, CCDC126, CCDC138, CCDC186, CCDC43, CCDC50, CCDC6, CCDC88A, CCNDBP1, CCNE1, CCNE2, CCNG1, CCNT1, CCNT2, CCSER2, CD34, CDC14B, CDC23, CDC73, CDH11, CDIN1, CDK8, CDKL5, CDYL2, CELF6, CEP104, CEP170B, CEP350, CEP63, CERS6, CHD3, CHMP1B, CHMP2B, CHST15, CHST4, CHSY1, CISD2, CLCA2, CLCN4, CLCN5, CLDN14, CLDN18, CLOCK, CMTM6, CMTR2, CNMD, CNNM1, CNNM2, CNNM4, CNOT1, CNOT6L, CNOT7, CNTFR, CNTN3, CNTN4, COG3, COG6, COL10A1, COL12A1, COL15A1, COL18A1, COL1A1, COL27A1, COL4A2, COL5A1, COL9A1, COLEC12, COMMD6, CPA4, CPEB1, CPEB2, CPEB3, CPEB4, CPSF6, CREB3L2, CREB5, CREBRF, CRIM1, CRISP1, CRYBG3, CSF1, CSGALNACT1, CSNK1A1, CSNK1G2, CTDSP2, CTHRC1, CTNNA1, CUL4A, CUL4B, CXCL11, CXCL9, CXCR4, CYB561, CYP4F22, CYREN, CYTH3, DACT3, DBNL, DBT, DCBLD2, DCTN2, DCUN1D4, DCX, DDHD2, DDX17, DEFA5, DELE1, DENND3, DGCR8, DGKH, DHX40, DIAPH1, DIAPH2, DICER1, DIO2, DIPK2A, DIPK2B, DIXDC1, DLX3, DNAJB4, DNAJC14, DNAJC3, DNAJC8, DNM3, DOCK9, DOK6, DPF3, DR1, DRD2, DSE, DSTYK, DTX3L, DYNC1I2, DYRK1A, DYRK1B, ECHDC1, EDAR, EDARADD, EDEM3, EFEMP1, EFNA1, EGLN3, EHD4, EIF4E3, EIF5, EIF5A2, ELAVL1, ELAVL4, ELMOD2, ELOVL4, ELOVL7, EMB, EMP2, EN1, EN2, ENC1, ENPEP, ENTPD1, ENTPD5, EOGT, EOLA1, EP400, EPAS1, EPB41L5, EPHA7, EPHB2, EPHB4, ERBIN, ERC2, ERG, ERICH3, ESR1, ESRRB, ESYT1, ESYT2, ESYT3, ETS1, EVI5, EVI5L, EVX1, F13A1, FAF2, FAM107B, FAM117A, FAM117B, FAM120C, FAM124B, FAM13C, FAM149B1, FAM199X, FAM20B, FAM228A, FAM43B, FAM81A, FAM86B1, FAM8A1, FAM91A1, FARP1, FBN1, FBN2, FBRS, FBXL16, FBXL2, FBXL3, FBXL7, FBXW2, FER, FERMT1, FGF5, FGF9, FHL5, FIGNL2, FKBP7, FLG, FLNB, FLRT3, FMR1, FNBP1, FNDC1, FNDC3B, FNIP1, FNIP2, FOXG1, FOXN2, FOXN3, FOXO1, FOXO3, FOXP1, FOXP2, FOXP4, FOXQ1, FOXRED2, FREM1, FREM2, FRMD4A, FRMD6, FRMPD4, FRY, FRYL, FSD1L, FSTL1, FUCA1, FURIN, FXR1, FYCO1, FYTTD1, FZD5, FZD8, G6PC3, GAB2, GABBR2, GABRB2, GAD1, GALNT1, GALNT16, GALNT3, GCH1, GCLM, GCSAM, GDNF, GEMIN5, GGPS1, GIT2, GJA3, GLS, GMEB2, GNAI1, GNAQ, GOLPH3, GOPC, GOT1, GPAM, GPATCH8, GPBP1L1, GPC6, GPR137C, GPR158, GPR26, GPR65, GPRASP2, GREB1, GRHL1, GRID2, GRIK3, GRSF1, GRWD1, GSK3B, GSKIP, GTPBP1, GTPBP2, GTPBP3, GUCY1A2, GXYLT1, GZF1, H2AC8, H2BW1, H2BW2, HAPLN1, HCFC2, HDAC5, HECTD1, HECW2, HES1, HIC2, HIPK1, HIPK2, HIPK3, HK2, HLA-F, HLCS, HLTF, HMGA2, HMGXB3, HMMR, HNRNPR, HOXA11, HOXB13, HPS5, HS3ST3B1, HSP90AA1, HSPA13, HUNK, HYCC2, ICA1, ICMT, ID4, IDH3A, IFFO2, IFI44, IGF2BP2, IGF2BP3, IGF2R, IGFBP3, IKZF5, IL12A, IL1RAP, IL33, ILDR2, ILRUN, INHBB, INSIG1, IPO11, IPO13, IPO4, IST1, ITGA4, ITGA6, ITGB4, ITGBL1, ITIH6, ITM2B, ITM2C, ITPKC, ITPRIPL2, JPT2, KCNA1, KCNH1, KCNJ14, KCNJ2, KCNK4, KCNMB2, KCNQ2, KCNQ3, KCTD10, KCTD12, KDM4C, KDM5A, KIAA0040, KIAA0930, KIAA1217, KIAA1328, KIAA1549, KIAA2013, KIF13A, KIF13B, KIF1C, KIF21A, KIRREL1, KITLG, KLF5, KLHDC10, KLHL1, KLHL18, KLHL3, KLHL42, KLK15, KLLN, KPNB1, KPRP, L3MBTL4, LAMP1, LANCL3, LARP1, LDLRAD3, LDLRAP1, LEP, LGALSL, LHFPL2, LHFPL6, LHX5, LIFR, LIN28A, LIN28B, LIN7A, LMBRD2, LMCD1, LMNA, LMTK1, LMX1A, LPP, LRBA, LRCH4, LRIG3, LRRC39, LRRK2, LRRTM3, LRRTM4, LSM14A, LTO1, LURAP1L, LYVE1, LZTS2, LZTS3, M6PR, MAB21L3, MACIR, MAEA, MAGT1, MAK16, MAN1A2, MAP1A, MAP1B, MAP2K3, MAP2K7, MAP3K1, MAP3K2, MAP3K20, MAP3K3, MAP7, MAPKAPK2, MARCKS, MBNL1, MBTPS1, MCMBP, MCTP2, MDGA1, MDGA2, MDM4, MEF2C, MEGF10, METTL14, MFF, MGA, MGAM2, MICAL2, MICAL3, MID1, MIER3, MIGA2, MIS18A, MKNK2, MKS1, MLLT3, MLXIP, MME, MMP15, MMP16, MOB1A, MPDZ, MPP3, MRE11, MRFAP1, MRI1, MRTFB, MTF2, MTHFD1L, MTHFD2, MTMR2, MTPN, MTR, MYH1, MYH9, MYLK, MYO19, MYO1C, MYOCD, MYPN, MYRF, MYRFL, NAF1, NALF2, NANP, NAP1L1, NCAPG, NCBP3, NCOA2, NCOA3, NCOA7, NCOR2, NDE1, NDRG2, NDUFB8, NEBL, NEDD1, NEDD4, NEFH, NEFL, NEK1, NEK9, NEO1, NFASC, NFATC2, NFATC3, NFIA, NFIC, NHLH2, NHSL1, NID1, NID2, NLN, NMT1, NMT2, NOTCH2, NOX4, NPTX1, NPY2R, NR2E1, NR5A2, NRP1, NSL1, NSUN6, NTAN1, NTNG1, NUDT21, NUTF2, NXPE3, OGDHL, ONECUT1, ONECUT2, OPCML, OPRM1, OPTN, ORAI2, OTUD3, OTUD7B, OTULINL, OXSR1, OXTR, P3H1, P3R3URF-PIK3R3, P4HA2, PACSIN1, PADI2, PAK3, PAK4, PAK6, PALMD, PANK3, PARG, PARPBP, PATJ, PAX5, PBRM1, PCDH1, PCDH10, PCDH12, PCDH17, PCDH7, PCGF5, PCGF6, PCMTD2, PCNP, PCSK2, PCSK6, PDCD6IP, PDE12, PDE3B, PDE7B, PDGFD, PDGFRB, PDK4, PDX1, PEAK1, PEG3, PEX5L, PGRMC2, PHAF1, PHF13, PHF20L1, PHF8, PHIP, PHLDB1, PHLDB2, PHOSPHO1, PHTF2, PHYHIP, PI4K2A, PIAS1, PIAS3, PIF1, PIGM, PIGZ, PIK3C2A, PIK3CB, PIK3R3, PIP4K2B, PIRT, PITPNC1, PITPNM2, PITPNM3, PKIB, PLA2G2A, PLAG1, PLBD1, PLBD2, PLEKHA1, PLEKHA2, PLEKHA6, PLEKHG4B, PLPP6, PLPPR5, PLSCR3, PLXNA4, PMP22, PNPT1, PNRC2, POLI, POLR2J, POLR3G, POU2F1, POU2F2, POU2F3, POU3F2, PPARA, PPIP5K1, PPIP5K2, PPM1F, PPM1G, PPM1K, PPP2R2A, PPP2R5D, PPP4R2, PPP6R3, PRDM1, PRDM10, PRDM6, PRKCA, PRKCQ, PRKD3, PRKG2, PRLR, PRPS2, PRRT2, PRRT3, PRRX1, PRTG, PRUNE1, PSD3, PTAR1, PTBP1, PTBP2, PTBP3, PTCH1, PTCHD1, PTEN, PTGFRN, PTMA, PTPN3, PTPRK, PTX3, PUS10, PWWP3B, PXDN, PYGO2, RAB19, RAB22A, RAB27B, RAB34, RAB38, RAB40B, RAB5B, RAB8A, RALB, RALGAPB, RALGDS, RANBP17, RANBP2, RAP1B, RAP2C, RAPH1, RARS1, RASD2, RASGRF2, RASGRP1, RASSF3, RBM11, RBM24, RBMS1, RBMS3, RC3H1, RCOR1, REEP3, REEP4, RELCH, RERE, REST, RFX6, RFX7, RGS8, RHOA, RHOBTB1, RHOJ, RHOQ, RIC3, RMND5A, RNASE4, RNF111, RNF128, RNF144A, RNF150, RNF169, RNF180, RNF19A, RNF19B, RNF24, RORA, RPF2, RPP14, RPS6KA2, RPS6KA4, RPS6KA6, RSPRY1, RTN4RL1, RUMY1, RUMY2, RUMY3, RUMY4, RUNDC3B, RXRA, RYBP, S100PBP, SACK1B, SACM1L, SACS, SALL4, SAMD8, SAMD9, SAR1B, SBNO1, SCRIB, SCUBE2, SCUBE3, SCYL3, SDC1, SDC2, SEC23IP, SEC31A, SELP, SERINC5, SETBP1, SETD9, SEZ6, SFT2D1, SFXN2, SGCD, SGCZ, SGMS2, SGSM1, SH2B3, SH3BGRL2, SH3PXD2B, SH3TC2, SHANK2, SHB, SHC1, SHC2, SHISA2, SHQ1, SHROOM2, SHROOM3, SHROOM4, SHTN1, SIK1, SIK3, SIN3A, SIRAL2, SIRT1, SIX4, SIX5, SLAIN2, SLC10A3, SLC12A5, SLC14A1, SLC18A2, SLC19A2, SLC19A3, SLC1A1, SLC20A2, SLC25A12, SLC25A24, SLC25A36, SLC25A40, SLC25A43, SLC26A2, SLC26A7, SLC27A4, SLC2A1, SLC30A3, SLC30A5, SLC31A2, SLC35B3, SLC35B4, SLC39A13, SLC39A14, SLC39A9, SLC44A1, SLC44A5, SLC45A4, SLC4A1, SLC50A1, SLC5A3, SLC6A2, SLC6A6, SLC71A1, SLC7A8, SLC8A1, SLC9A1, SLC9A7, SLCO2B1, SLIT3, SMAP2, SMARCD2, SMARCE1, SMOC2, SMPD3, SMURF2, SNAI3, SNAP23, SNIP1, SNRK, SNTB2, SNX16, SNX25, SNX7, SOCS5, SORT1, SOS1, SPAG9, SPART, SPATA16, SPECC1L, SPON1, SPTLC2, SPTSSA, SPTSSB, SRCAP, SRF, SRGAP3, SRPK1, SRSF1, SRSF10, SSX2IP, ST8SIA4, ST8SIA6, STAC, STAM, STARD13, STEAP3, STK3, STK32A, STK38L, STMN1, STT3B, STX1A, SUDS3, SYAP1, SYNDIG1, SYNGR2, SYNJ1, SYNJ2BP, SYT1, SYT10, SYT14, SYT4, SZRD1, TAB3, TAF4B, TAFA4, TAFA5, TAS2R20, TBC1D22A, TBC1D2B, TBC1D4, TBC1D8, TBL1XR1, TBPL1, TC2N, TCF24, TCF7, TEDC2, TENM1, TENM4, TENT5A, TENT5C, TENT5D, TES, TESK2, TFF2, TGFBI, TGFBR1, TGFBR2, THAP2, THEMIS, THOC5, THRB, TINAGL1, TLK1, TLNRD1, TMCC1, TMEM109, TMEM164, TMEM170B, TMEM200A, TMEM230, TMEM248, TMEM260, TMEM33, TMEM87B, TMPRSS11D, TMPRSS15, TMT1A, TMTC1, TNC, TNFAIP3, TNFAIP8, TNFRSF21, TNKS2, TNNT2, TNRC6A, TNRC6B, TNS1, TOGARAM1, TOMM20, TPK1, TRABD2B, TRAF3, TRAM1, TRDMT1, TRERF1, TRIM14, TRIM55, TRIM66, TRIM71, TRIM9, TRPM1, TRPM7, TSC22D2, TSHZ2, TSNAX, TSPAN9, TTPAL, TTYH2, TULP4, TWIST1, TWNK, TWSG1, TXNDC5, TYW3, UACA, UBASH3B, UBE2H, UBE2Q1, UBE2Z, UBE3C, UBE4B, UBFD1, UBL3, UBN1, UBR1, UBR5, UBXN7, UHMK1, UHRF1, ULK2, UNC13A, UNC5D, UNC80, UNKL, URM1, USB1, USP14, USP49, USP53, UTRN, VAMP3, VAMP7, VANGL1, VAT1, VAV3, VCAN, VCL, VCP, VDAC3, VGLL4, VRTN, VSTM4, WAPL, WARS2, WASF2, WDR43, WDR6, WDTC1, WEE2, WFDC12, WIPF1, WIZ, XG, XPO4, XRN1, XYLB, YBX3, YPEL2, ZBED3, ZBTB14, ZBTB20, ZBTB34, ZBTB38, ZBTB39, ZBTB41, ZBTB44, ZBTB7A, ZC3H10, ZC3H12A, ZCWPW2, ZDHHC20, ZDHHC21, ZDHHC23, ZDHHC7, ZEB2, ZFAND1, ZFHX4, ZFP90, ZIC5, ZKSCAN1, ZNF185, ZNF20, ZNF236, ZNF24, ZNF263, ZNF268, ZNF324, ZNF354A, ZNF362, ZNF365, ZNF367, ZNF395, ZNF407, ZNF471, ZNF501, ZNF557, ZNF646, ZNF662, ZNF704, ZNF705A, ZNF705D, ZNF736, ZNF75A, ZNF793, ZNF850, ZNF875, ZNRF2, ZSCAN16, ZSCAN2, ZSWIM9

Column: 41598_2026_42550_MOESM4_ESM.xlsx-let-7a-5p-Gene_Symbol; 41598_2026_42550_MOESM4_ESM.xlsx-let-7b-5p-Gene_Symbol; 41598_2026_42550_MOESM4_ESM.xlsx-let-7c-5p-Gene_Symbol
Genes (989): A1CF, AAK1, ABCB9, ABCC5, ABHD14B, ABHD17C, ABHD18, ABL2, ABT1, ACER2, ACSL6, ACTA1, ACTR10, ACVR1C, ACVR2A, ADAM28, ADAMTS15, ADAMTS5, ADAMTS6, ADAMTS8, ADGRL3, ADIPOR2, ADRB1, ADRB2, ADRB3, AEN, AFF2, AGAP1, AGBL1, AGBL2, AGO1, AGO3, AGO4, AHCTF1, AIFM1, AK3, AKAP6, AMER3, AMMECR1L, AMOT, AMT, ANKFY1, ANKRA2, ANKRD28, ANKRD46, ANKRD49, ANKRD52, AP1S1, APBA1, APBB3, APH1A, ARG2, ARHGAP12, ARHGAP28, ARHGAP8, ARHGEF15, ARHGEF38, ARID1B, ARID3A, ARID3B, ARK2C, ARL4D, ARL5A, ARMC8, ARMC9, ARPP19, ARRDC4, ASAP1, ASPNAT, ATAD2B, ATG10, ATL2, ATOSB, ATP2A2, ATP2B4, ATP6V1C1, ATP6V1G1, ATP8B4, AURKB, B3GAT3, B3GNT7, B4GAT1, BACH1, BBX, BCAP29, BCAT1, BCL2L1, BCL7A, BEGAIN, BEND4, BIN3, BRD3, BRF2, BRWD1, BRWD3, BSN, BTBD3, BTBD9, BTG2, BTN2A1, BZW1, BZW2, C19orf47, C19orf84, C1GALT1, C2, C8orf58, CACNA1E, CACNA1I, CACNB4, CADM2, CALU, CANT1, CAP1, CAPN3, CARNMT1, CASKIN1, CASP3, CBFA2T3, CBX2, CBX5, CCDC141, CCDC71L, CCL7, CCND1, CCND2, CCNJ, CCNT2, CCNY, CCR7, CD164, CD200R1, CD59, CDC25A, CDC34, CDCA8, CDIN1, CDKAL1, CDKN1A, CDV3, CEMIP2, CEP120, CEP135, CEP164, CEP20, CEP63, CERCAM, CERT1, CFL2, CGNL1, CHD4, CHIC1, CHRD, CHST3, CHSY3, CIAO2A, CLASP2, CLCN5, CLDN1, CLDN12, CLDN16, CLOCK, CLP1, CNOT6, CNOT6L, CNTRL, COIL, COL14A1, COL1A1, COL1A2, COL27A1, COL3A1, COL4A1, COL4A2, COL4A6, COL5A2, COL9A1, CPA4, CPEB1, CPEB2, CPEB3, CPED1, CPM, CPSF4, CRB2, CRCT1, CREB3L2, CRK, CRTAM, CRTAP, CRY2, CSRNP3, CTHRC1, CTPS2, CUX1, CYB561D1, CYP4F2, CYTH3, DAGLA, DAPK1, DAPK2, DARS2, DCAF15, DCPH1, DCUN1D2, DCUN1D3, DDI2, DDTL, DDX19A, DDX19B, DDX31, DHX57, DICER1, DIP2A, DKK3, DLC1, DLGAP4, DLST, DMD, DMP1, DMRT2, DNA2, DNAAF9, DNAJA2, DNAJC1, DOCK1, DOCK3, DOK3, DORIP1, DPH3, DPP3, DPP6, DST, DTX2, DTX4, DUSP1, DUSP16, DUSP22, DUSP7, DVL3, DYNC2LI1, DYRK1A, DYRK2, E2F2, E2F5, E2F6, ECHDC1, EDEM3, EDN1, EEA1, EEF2K, EFHD2, EGLN2, EGR3, EHF, EIF2S2, EIF4G2, ELF4, ELK4, ELOVL4, ELP1, ENAM, ENTPD7, ENTREP2, EOGT, EPB41, EPHA3, EPHA4, EPHB1, EPPIN, EPPIN-WFDC6, ERCC4, ERCC6, ERGIC1, ERO1A, ERP29, ERVH48-1, ESPL1, ESR2, ESRP2, ETNK1, ETNK2, EXOC6B, FAM120C, FAM135A, FAM180A, FAM20A, FARP1, FASLG, FAXC, FBXL12, FBXO22, FBXO30, FBXO32, FBXO45, FCAR, FGD6, FGF11, FIGN, FIGNL2, FKRP, FMO4, FNDC3A, FNDC3B, FNIP1, FNIP2, FOXN3, FOXP2, FRAS1, FREM2, FRMD4B, FRMD5, FRS2, FZD3, FZD4, GAB2, GAB3, GABBR2, GABPA, GABRA6, GALC, GALE, GALNT1, GALNT15, GALNT2, GALNT4, GAN, GAREM1, GAS7, GATM, GCNT4, GDAP2, GDF6, GDPD1, GFM2, GFOD1, GGA3, GHR, GIPC1, GJB4, GJC1, GLRX, GNG5, GNPTAB, GOLGA4, GOLGA6L4, GOLGA6L9, GOLT1B, GPAT3, GPAT4, GPATCH2, GPATCH3, GPCPD1, GPIHBP1, GPR132, GPR156, GPR26, GPX7, GRAMD1B, GRAMD2B, GRID2IP, GRIN3A, GRPEL2, GTF2I, GXYLT1, GYG2, HABP4, HAND1, HAS2, HDLBP, HDX, HECTD2, HELZ, HIC2, HIF1AN, HIF3A, HIP1, HK2, HMGA1, HMGA2, HOOK1, HOXA1, HOXA9, HOXD1, HS2ST1, HSPA14, HSPE1-MOB4, HTR1E, HTR4, ICMT, ICOS, IDH2, IFI44L, IFNLR1, IFT80, IGDCC3, IGDCC4, IGF1, IGF1R, IGF2BP1, IGF2BP2, IGF2BP3, IKZF2, IKZF3, IL10, IL13, IL22RA1, IL6, IMPG2, INPP5A, INSR, INTS2, INTS6L, IQCB1, IRS2, ITGB3, ITGB8, KATNAL1, KATNBL1, KCNC1, KCNC2, KCNJ11, KCNJ3, KCNQ4, KCTD16, KCTD17, KCTD21, KDM3A, KHNYN, KIAA0930, KIAA1549, KIAA1958, KIF21B, KLF8, KLF9, KLHDC8B, KLHL13, KLHL23, KLHL31, KLHL6, KLK10, KMT2D, KPNA1, KREMEN1, KRT5, KRT78, KRTAP5-8, L2HGDH, LAMP2, LBH, LBR, LCE2D, LCORL, LDB1, LEPROTL1, LHCGR, LIMD1, LIMD2, LIMK2, LIN28A, LIN28B, LINGO1, LIPH, LIPT2, LMLN, LMX1A, LOXL4, LPGAT1, LRFN4, LRIG2, LRIG3, LRRC8B, LRTOMT, LSM11, LTN1, LYVE1, MAN2A2, MAP3K1, MAP3K2, MAP3K3, MAP3K9, MAP4K3, MAP4K4, MAPK6, MAPK8, MAPK9, MARS2, MASP1, MATCAP2, MBD2, MBTPS2, MDFI, MDM4, MECP2, MED28, MED6, MED8, MEF2C, MEIS2, MEIS3, MEX3A, MFSD8, MGA, MGAT4A, MGLL, MIB1, MIEF1, MLLT10, MMP11, MMS22L, MOB1A, MOB4, MON2, MRS2, MSANTD2, MSI2, MSN, MSR1, MTCL3, MTDH, MTRES1, MTUS1, MUC4, MUC5AC, MXD1, MYCBP, MYCN, MYO1F, MYO5B, MYORG, MYRIP, NAA30, NAP1L1, NDST2, NEFM, NEK3, NEMP1, NEXMIF, NGF, NHLRC3, NID2, NIPA1, NIPAL4, NKAPD1, NKD1, NKIRAS2, NLRP2B, NME4, NME6, NOL4L, NOVA1, NPEPL1, NPHP3, NR6A1, NRARP, NRAS, NRK, NSD1, NTRK3, NUDT15, NUGGC, NYNRIN, ODF2L, OLFM4, OLR1, ONECUT2, OPA3, OPRM1, OSBPL3, OSM, OSMR, OSTF1, OTOF, P2RX1, P4HA2, PABIR1, PABIR3, PACS2, PAG1, PALD1, PALM3, PANX2, PAPPA, PARD6B, PARM1, PARP8, PARPBP, PARS2, PAX3, PBX1, PBX2, PBX3, PCDH19, PCDH20, PCGF3, PDE12, PDGFB, PDLIM7, PDP2, PDPR, PDXDC1, PEG10, PEX11B, PGM2L1, PGRMC1, PHOSPHO2-KLHL23, PIGA, PIK3CA, PIK3IP1, PITPNM3, PKD1L2, PKN2, PLA2G3, PLAGL2, PLCB4, PLCG2, PLCXD3, PLD3, PLD5, PLEKHA8, PLEKHG6, PLEKHG7, PLEKHH1, PLEKHO1, PLPP5, PLPP6, PLXNA4, PLXNC1, PLXND1, PNKD, POC1B-GALNT4, POGLUT1, POGZ, POLL, POLQ, POLR2D, POLR3A, POLR3D, POM121L12, POTEM, POU2F1, PPARA, PPARGC1B, PPP1R12B, PPP1R15B, PPP1R16B, PPP2R2A, PPP3CA, PPT2, PRDM1, PRDM2, PRDM5, PRKAA2, PRKAR2A, PRLR, PRMT2IP, PRPF38B, PRRX1, PRSS22, PRTG, PSORS1C2, PTAFR, PTPRD, PTPRO, PUDP, PXDN, PXT1, RAB11FIP2, RAB11FIP4, RAB15, RAB3GAP2, RAB40C, RAB8B, RAG1, RALB, RAMAC, RANBP2, RASA4, RASGRP1, RB1, RBFOX1, RBFOX2, RBM19, RBM38, RBMS1, RBMS2, RCN1, RDH10, RDX, REEP1, RFX5, RFX6, RGPD5, RGPD6, RGPD8, RGS16, RGS6, RICTOR, RIMOC1, RMI2, RMP24, RNF115, RNF170, RNF20, RNF217, RNF38, RNF44, RNF5, RNMT, RORC, RPS6KA3, RPUSD2, RRM2, RRP1B, RSPO2, RTL9, RUFY3, RUNX1T1, SALL3, SALL4, SAMD12, SBK1, SBNO1, SCD, SCGB2B2, SCN11A, SCN4B, SCN5A, SCYL3, SDK1, SDR42E1, SEC14L1, SEC14L5, SEC31B, SECISBP2L, SEMA3F, SEMA4C, SEMA4F, SEMA4G, SENP2, SENP5, SERF2, SERPINB9, SESN3, SESTD1, SFMBT1, SFT2D3, SH2B3, SH3RF3, SIGLEC14, SIGLEC5, SIGMAR1, SIRAL2, SKIDA1, SKIL, SLC10A7, SLC12A9, SLC16A14, SLC16A9, SLC17A2, SLC1A4, SLC20A1, SLC22A23, SLC25A18, SLC25A24, SLC25A27, SLC2A12, SLC30A4, SLC31A1, SLC31A2, SLC35D2, SLC38A9, SLC45A4, SLC52A3, SLC5A6, SLC5A9, SLC60A1, SLC66A1, SLC7A14, SLC8A2, SLC9A9, SLF2, SLK, SMAD2, SMAP1, SMARCAD1, SMARCC1, SMC1A, SMCR8, SMIM13, SMIM3, SMUG1, SNAI3, SNAP23, SNN, SNX16, SNX30, SNX6, SOCS1, SOCS4, SOCS7, SOWAHA, SOX13, SOX6, SP8, SPATA2, SPEG, SPPL2B, SPRYD4, SPRYD7, SPTBN4, SRD5A3, SREBF2, SREK1IP1, SRGAP1, SSH1, ST8SIA1, STAG3, STARD13, STARD3NL, STARD4, STARD9, STEAP3, STIMATE, STK24, STK40, STON2, STOX2, STRBP, STRN, STX17, STX3, STXBP5, SUB1, SUCLG2, SULF2, SURF4, SYNC, SYNCRIP, SYT1, SYT11, SYT2, SYT7, TAB2, TAF9B, TBKBP1, TBX5, TEAD3, TECPR2, TENM2, TEPSIN, TET2, TET3, TEX261, TGDS, TGFBR1, TGFBR3, THBS1, THOC2, THRB, THRSP, TMC7, TMED4, TMED5, TMEM121B, TMEM143, TMEM144, TMEM167A, TMEM178B, TMEM234, TMEM41A, TMEM65, TMOD2, TMPPE, TMPRSS2, TMX4, TNFRSF1B, TNFSF10, TNFSF9, TP53, TPP1, TRABD, TRANK1, TREML1, TRHDE, TRIB1, TRIB2, TRIM33, TRIM41, TRIM67, TRIM71, TRMT13, TRPM6, TSC1, TSC22D2, TSEN34, TSLIG1, TSPAN18, TSPAN2, TSPEAR, TSPYL5, TTC14, TTL, TTLL4, TUSC2, TUT4, TXLNA, TXLNG, TXNDC8, UBE2G2, UBE2K, UGCG, UGGT1, UGT3A1, UHRF2, USP12, USP24, USP32, USP38, USP44, USP49, USP6, UTRN, UTY, VASH2, VAV3, VCF1, VGLL3, VIRMA, VPS33A, VSNL1, WARS2, WDFY3, WDR37, WDR41, WIPI2, WNK3, WNT9B, XK, XKR8, XRN1, XYLT1, YOD1, YPEL2, YTHDF3, YY1, ZBP1, ZBTB10, ZBTB39, ZBTB5, ZBTB8B, ZC3H3, ZCCHC10, ZCCHC9, ZDHHC23, ZFYVE26, ZNF10, ZNF197, ZNF200, ZNF202, ZNF215, ZNF268, ZNF275, ZNF280B, ZNF311, ZNF318, ZNF322, ZNF341, ZNF354A, ZNF432, ZNF443, ZNF512, ZNF512B, ZNF516, ZNF548, ZNF566, ZNF583, ZNF587, ZNF641, ZNF644, ZNF652, ZNF689, ZNF697, ZNF710, ZNF763, ZNF784, ZNF792, ZNF799, ZSWIM5

Column: 41598_2026_42550_MOESM4_ESM.xlsx-let-7f-5p-Gene_Symbol
Genes (990): A1CF, AAK1, ABCB9, ABCC5, ABHD14B, ABHD17C, ABHD18, ABL2, ABT1, ACER2, ACSL6, ACTA1, ACTR10, ACVR1C, ACVR2A, ADAM28, ADAMTS15, ADAMTS5, ADAMTS6, ADAMTS8, ADGRL3, ADIPOR2, ADRB1, ADRB2, ADRB3, AEN, AFF2, AGAP1, AGBL1, AGBL2, AGO1, AGO3, AGO4, AHCTF1, AIFM1, AK3, AKAP6, AMER3, AMMECR1L, AMOT, AMT, ANKFY1, ANKRA2, ANKRD28, ANKRD46, ANKRD49, ANKRD52, AP1S1, APBA1, APBB3, APH1A, ARG2, ARHGAP12, ARHGAP28, ARHGAP8, ARHGEF15, ARHGEF38, ARID1B, ARID3A, ARID3B, ARK2C, ARL4D, ARL5A, ARMC8, ARMC9, ARPP19, ARRDC4, ASAP1, ASPNAT, ATAD2B, ATG10, ATL2, ATOSB, ATP2A2, ATP2B4, ATP6V1C1, ATP6V1G1, ATP8B4, AURKB, B3GAT3, B3GNT7, B4GAT1, BACH1, BBX, BCAP29, BCAT1, BCL2L1, BCL7A, BEGAIN, BEND4, BIN3, BRD3, BRF2, BRWD1, BRWD3, BSN, BTBD3, BTBD9, BTG2, BTN2A1, BZW1, BZW2, C19orf47, C19orf84, C1GALT1, C2, C8orf58, CACNA1E, CACNA1I, CACNB4, CADM2, CALU, CANT1, CAP1, CAPN3, CARNMT1, CASKIN1, CASP3, CBFA2T3, CBX2, CBX5, CCDC141, CCDC71L, CCL28, CCL7, CCND1, CCND2, CCNJ, CCNT2, CCNY, CCR7, CD164, CD200R1, CD59, CDC25A, CDC34, CDCA8, CDIN1, CDKAL1, CDKN1A, CDV3, CEMIP2, CEP120, CEP135, CEP164, CEP20, CEP63, CERCAM, CERT1, CFL2, CGNL1, CHD4, CHIC1, CHRD, CHST3, CHSY3, CIAO2A, CLASP2, CLCN5, CLDN1, CLDN12, CLDN16, CLOCK, CLP1, CNOT6, CNOT6L, CNTRL, COIL, COL14A1, COL1A1, COL1A2, COL27A1, COL3A1, COL4A1, COL4A2, COL4A6, COL5A2, COL9A1, CPA4, CPEB1, CPEB2, CPEB3, CPED1, CPM, CPSF4, CRB2, CRCT1, CREB3L2, CRK, CRTAM, CRTAP, CRY2, CSRNP3, CTHRC1, CTPS2, CUX1, CYB561D1, CYP4F2, CYTH3, DAGLA, DAPK1, DAPK2, DARS2, DCAF15, DCPH1, DCUN1D2, DCUN1D3, DDI2, DDTL, DDX19A, DDX19B, DDX31, DHX57, DICER1, DIP2A, DKK3, DLC1, DLGAP4, DLST, DMD, DMP1, DMRT2, DNA2, DNAAF9, DNAJA2, DNAJC1, DOCK1, DOCK3, DOK3, DORIP1, DPH3, DPP3, DPP6, DST, DTX2, DTX4, DUSP1, DUSP16, DUSP22, DUSP7, DVL3, DYNC2LI1, DYRK1A, DYRK2, E2F2, E2F5, E2F6, ECHDC1, EDEM3, EDN1, EEA1, EEF2K, EFHD2, EGLN2, EGR3, EHF, EIF2S2, EIF4G2, ELF4, ELK4, ELOVL4, ELP1, ENAM, ENTPD7, ENTREP2, EOGT, EPB41, EPHA3, EPHA4, EPHB1, EPPIN, EPPIN-WFDC6, ERCC4, ERCC6, ERGIC1, ERO1A, ERP29, ERVH48-1, ESPL1, ESR2, ESRP2, ETNK1, ETNK2, FAM120C, FAM135A, FAM180A, FAM20A, FARP1, FASLG, FAXC, FBXL12, FBXO22, FBXO30, FBXO32, FBXO45, FCAR, FGD6, FGF11, FIGN, FIGNL2, FKRP, FMO4, FNDC3A, FNDC3B, FNIP1, FNIP2, FOXN3, FOXP2, FRAS1, FREM2, FRMD4B, FRMD5, FRS2, FZD3, FZD4, GAB2, GAB3, GABBR2, GABPA, GABRA6, GALC, GALE, GALNT1, GALNT15, GALNT2, GALNT4, GAN, GAREM1, GAS7, GATM, GCNT4, GDAP2, GDF6, GDPD1, GFM2, GFOD1, GGA3, GHR, GIPC1, GJC1, GLRX, GNG5, GNPTAB, GOLGA4, GOLGA6L4, GOLGA6L9, GOLT1B, GPAT3, GPAT4, GPATCH2, GPATCH3, GPCPD1, GPIHBP1, GPR132, GPR156, GPR26, GPX7, GRAMD1B, GRAMD2B, GRID2IP, GRIN3A, GRPEL2, GTF2I, GXYLT1, GYG2, HABP4, HAND1, HAS2, HDLBP, HDX, HECTD2, HELZ, HIC2, HIF1AN, HIF3A, HIP1, HK2, HMGA1, HMGA2, HOOK1, HOXA1, HOXA9, HOXD1, HS2ST1, HSPA14, HSPE1-MOB4, HTR1E, HTR4, ICMT, ICOS, IDH2, IFI44L, IFNLR1, IFT80, IGDCC3, IGDCC4, IGF1, IGF1R, IGF2BP1, IGF2BP2, IGF2BP3, IKZF2, IKZF3, IL10, IL13, IL22RA1, IL6, IMPG2, INPP5A, INSR, INTS2, INTS6L, IQCB1, IRS2, ITGB3, ITGB8, KATNAL1, KATNBL1, KCNC1, KCNC2, KCNJ11, KCNJ3, KCNQ4, KCTD16, KCTD17, KCTD21, KDM3A, KHNYN, KIAA0930, KIAA1549, KIAA1958, KIF21B, KLF8, KLF9, KLHDC8B, KLHL13, KLHL23, KLHL31, KLHL6, KLK10, KMT2D, KPNA1, KREMEN1, KRT5, KRT78, KRTAP5-8, L2HGDH, LAMP2, LBH, LBR, LCE2D, LCORL, LDB1, LEPROTL1, LHCGR, LIMD1, LIMD2, LIMK2, LIN28A, LIN28B, LINGO1, LIPH, LIPT2, LMLN, LMX1A, LOXL4, LPGAT1, LRFN4, LRIG2, LRIG3, LRRC8B, LRTOMT, LSM11, LTN1, LYVE1, MAN2A2, MAP3K1, MAP3K2, MAP3K3, MAP3K9, MAP4K3, MAP4K4, MAPK6, MAPK8, MAPK9, MARS2, MASP1, MATCAP2, MBD2, MBTPS2, MDFI, MDM4, MECP2, MED28, MED6, MED8, MEF2C, MEIS2, MEIS3, MEX3A, MFSD8, MGA, MGAT4A, MGLL, MIB1, MIEF1, MLLT10, MMP1, MMP11, MMS22L, MOB1A, MOB4, MON2, MRS2, MSANTD2, MSI2, MSN, MSR1, MTCL3, MTDH, MTRES1, MTUS1, MUC4, MXD1, MYCBP, MYCN, MYO1F, MYO5B, MYORG, MYRIP, NAA30, NAP1L1, NDST2, NEFM, NEK3, NEMP1, NEXMIF, NGF, NHLRC3, NID2, NIPA1, NIPAL4, NKAPD1, NKD1, NKIRAS2, NLRP2B, NME4, NME6, NOL4L, NOVA1, NPEPL1, NPHP3, NR6A1, NRARP, NRAS, NRK, NSD1, NTRK3, NUDT15, NUGGC, NYNRIN, ODF2L, OLFM4, OLR1, ONECUT2, OPA3, OPRM1, OSBPL3, OSM, OSMR, OSTF1, OTOF, P2RX1, P4HA2, PABIR1, PABIR3, PACS2, PAG1, PALD1, PALM3, PANX2, PAPPA, PARD6B, PARM1, PARP8, PARPBP, PARS2, PAX3, PBX1, PBX2, PBX3, PCDH19, PCDH20, PCGF3, PDE12, PDGFB, PDLIM7, PDP2, PDPR, PDXDC1, PEG10, PEX11B, PGM2L1, PGRMC1, PHOSPHO2-KLHL23, PIGA, PIK3CA, PIK3IP1, PITPNM3, PKD1L2, PKN2, PLA2G3, PLAGL2, PLCB4, PLCG2, PLCXD3, PLD3, PLD5, PLEKHA8, PLEKHG6, PLEKHG7, PLEKHH1, PLEKHO1, PLPP5, PLPP6, PLXNA4, PLXNC1, PLXND1, PNKD, POC1B-GALNT4, POGLUT1, POGZ, POLL, POLQ, POLR2D, POLR3A, POLR3D, POM121L12, POTEM, POU2F1, PPARA, PPARGC1B, PPP1R12B, PPP1R15B, PPP1R16B, PPP2R2A, PPP3CA, PPT2, PRDM1, PRDM11, PRDM2, PRDM5, PRKAA2, PRKAR2A, PRLR, PRMT2IP, PRPF38B, PRRX1, PRSS22, PRTG, PSORS1C2, PTAFR, PTPRD, PTPRO, PUDP, PXDN, PXT1, RAB11FIP2, RAB11FIP4, RAB15, RAB3GAP2, RAB40C, RAB8B, RAG1, RALB, RAMAC, RANBP2, RASA4, RASGRP1, RB1, RBFOX1, RBFOX2, RBM19, RBM38, RBMS1, RBMS2, RCN1, RDH10, RDX, REEP1, RFX5, RFX6, RGPD5, RGPD6, RGPD8, RGS16, RGS6, RICTOR, RIMOC1, RMI2, RMP24, RNF115, RNF170, RNF20, RNF217, RNF38, RNF44, RNF5, RNMT, RORC, RPS6KA3, RPUSD2, RRM2, RRP1B, RSPO2, RTL9, RUFY3, RUNX1T1, SALL3, SALL4, SAMD12, SBK1, SBNO1, SCD, SCGB2B2, SCN11A, SCN4B, SCN5A, SCYL3, SDK1, SDR42E1, SEC14L1, SEC14L5, SEC31B, SECISBP2L, SEMA3F, SEMA4C, SEMA4F, SEMA4G, SENP2, SENP5, SERF2, SERPINB9, SESN3, SESTD1, SFMBT1, SFT2D3, SH2B3, SH3RF3, SIGLEC14, SIGLEC5, SIGMAR1, SIRAL2, SKIDA1, SKIL, SLC10A7, SLC12A9, SLC16A14, SLC16A9, SLC17A2, SLC1A4, SLC20A1, SLC22A23, SLC25A18, SLC25A24, SLC25A27, SLC2A12, SLC30A4, SLC31A1, SLC31A2, SLC35D2, SLC38A9, SLC45A4, SLC52A3, SLC5A6, SLC5A9, SLC60A1, SLC66A1, SLC7A14, SLC8A2, SLC9A9, SLF2, SLK, SMAD2, SMAP1, SMARCAD1, SMARCC1, SMC1A, SMCR8, SMIM13, SMIM3, SMUG1, SNAI3, SNAP23, SNN, SNX16, SNX30, SNX6, SOCS1, SOCS4, SOCS7, SOWAHA, SOX13, SOX6, SP8, SPATA2, SPEG, SPPL2B, SPRYD4, SPRYD7, SPTBN4, SRD5A3, SREBF2, SREK1IP1, SRGAP1, SSH1, ST8SIA1, STAG3, STARD13, STARD3NL, STARD4, STARD9, STAT2, STEAP3, STIMATE, STK24, STK40, STON2, STOX2, STRBP, STRN, STX17, STX3, STXBP5, SUB1, SUCLG2, SULF2, SURF4, SYNC, SYNCRIP, SYT1, SYT11, SYT2, SYT7, TAB2, TAF9B, TBKBP1, TBX5, TEAD3, TECPR2, TENM2, TEPSIN, TET2, TET3, TEX261, TGDS, TGFBR1, TGFBR3, THBS1, THOC2, THRB, THRSP, TMC7, TMED4, TMED5, TMEM121B, TMEM143, TMEM144, TMEM167A, TMEM178B, TMEM234, TMEM41A, TMEM65, TMOD2, TMPPE, TMPRSS2, TMX4, TNFRSF1B, TNFSF10, TNFSF9, TP53, TPP1, TRABD, TRANK1, TREML1, TRHDE, TRIB1, TRIB2, TRIM33, TRIM41, TRIM67, TRIM71, TRMT13, TRPM6, TSC1, TSC22D2, TSEN34, TSLIG1, TSPAN18, TSPAN2, TSPEAR, TSPYL5, TTC14, TTL, TTLL4, TUSC2, TUT4, TXLNA, TXLNG, TXNDC8, UBE2G2, UBE2K, UGCG, UGGT1, UGT3A1, UHRF2, USP12, USP24, USP32, USP38, USP44, USP49, USP6, UTRN, UTY, VASH2, VAV3, VCF1, VGLL3, VIRMA, VPS33A, VSNL1, WARS2, WASL, WDFY3, WDR37, WDR41, WNK3, WNT9B, XK, XKR8, XRN1, XYLT1, YOD1, YPEL2, YTHDF3, YY1, ZBP1, ZBTB10, ZBTB39, ZBTB5, ZBTB8B, ZC3H3, ZCCHC10, ZCCHC9, ZDHHC23, ZFYVE26, ZNF10, ZNF197, ZNF200, ZNF202, ZNF215, ZNF268, ZNF275, ZNF280B, ZNF311, ZNF318, ZNF322, ZNF341, ZNF354A, ZNF432, ZNF443, ZNF512, ZNF512B, ZNF516, ZNF548, ZNF566, ZNF583, ZNF587, ZNF641, ZNF644, ZNF652, ZNF689, ZNF697, ZNF710, ZNF763, ZNF784, ZNF792, ZNF799, ZSWIM5
